Paper: PMC2874321
Source: Rummagene, which extracts columns of genes from supplementary tables. Genes are given as human symbols even where the study used another organism, and not in the table's order.

Column: v1.xml-Table_1-Gene
Genes (5): CHRNA3, CHRNA5, CHRNB4, IREB2, PSMA4
